Paper: PMC12412506
Source: Rummagene, which extracts columns of genes from supplementary tables. Genes are given as human symbols even where the study used another organism, and not in the table's order.

Column: ADVS-12-e15181-s001.xlsx-Table_S6-Unnamed_1
Genes (57): AHR, ARID3A, ARNT, ARNT2, ASPSCR1, CCN5, CUX1, CUX2, EN2, ENO1, GATA2, GATA3, GATA4, GATA5, HEY2, HHAT, HIF1A, HMGA1, HNRNPC, HOXA1, HSFY2, JUN, KIF22, LHX6, LMX1A, MAF, MAFG, MAFK, MAX, MIXL1, MYC, MYF6, NMRAL1, ONECUT1, ONECUT2, ONECUT3, PAX3, PAX7, PBX1, PDX1, PRRX1, RBBP9, SOD1, SOX13, SRY, TBPL1, TFAP2B, TFAP2C, TFAP4, TFEB, THAP12, UNCX, USF1, USF2, VENTX, XBP1, ZSWIM1

Column: ADVS-12-e15181-s001.xlsx-Table_S7-Table_S7_TF_binding_motifs_gained_or_disrupted_by_rs2863002_alleles_obtained_by_FABIAN_tool
Genes (170): ADARB1, ARFGAP1, ASCL1, ASCL2, ATF1, ATF2, ATF6, ATF7, ATOH1, ATOH7, AVEN, BAX, BCL11A, BHLHE40, BHLHE41, BMAL1, BRCA1, CBFA2T2, CBFB, CERS4, CLOCK, CREB1, CREB3, CREB3L4, CREB5, DLX2, EIF5A2, ELK4, ENO1, ESRRA, ESRRB, ESRRG, ETV1, FERD3L, FGF19, FIGLA, GABPA, GATA2, GATA3, GATA4, GATA5, GCM2, GFI1, GPD1, GRHL1, GRHL2, HAND1, HES1, HES2, HES5, HES6, HES7, HEY1, HEY2, HINFP, HMGA2, HOMEZ, HSFY2, ID4, ING3, KDM5A, LYL1, MAFA, MAX, MBD2, MECP2, MEIS1, MEIS2, MEIS3, MESP1, MITF, MNT, MRPL2, MSC, MSRA, MYCN, MYF5, MYF6, MYNN, MYOD1, MYOG, NAP1L1, NEUROD1, NFE2L2, NHLH1, NHLH2, NR2F2, NR3C1, NR4A3, NR5A1, OSR1, OSR2, PDCD11, PGR, PIR, PKNOX1, PKNOX2, PLG, PML, PRDX5, PRNP, PSMC2, PTF1A, PTPMT1, PURG, RAD21, RBPJ, RPS6KA5, RUNX1, RUNX2, RUNX3, SALL4, SCRT1, SEMA4A, SIX3, SMAP2, SMC3, SMPX, SNAI1, SNAI2, SNAI3, SOHLH2, SOX11, SOX17, SOX18, SOX30, SOX5, SP9, SPAG7, TAGLN2, TCEAL6, TCF12, TCF3, TCF4, TFCP2, TFE3, TFEB, TFEC, TGIF1, TGIF2, TGIF2LX, TGIF2LY, TIMM8A, TP53, TP63, TP73, TRIM21, TRIM69, TRPS1, TSC22D4, UBE2V1, UGP2, USF1, XBP1, ZBTB26, ZBTB7A, ZBTB7C, ZCCHC17, ZEB1, ZFP3, ZFP57, ZHX3, ZNF205, ZNF354C, ZNF671, ZNF706, ZNF708, ZNF784, ZNF93, ZSCAN29

Column: ADVS-12-e15181-s001.xlsx-Table_S8-Unnamed_8
Genes (8): ACCS, ACCSL, ALKBH3, API5, C11orf96, EXT2, HSD17B12, TTC17
